Source: Rummagene, which extracts columns of genes from supplementary tables. Genes are given as human symbols even where the study used another organism, and not in the table's order.

Genes (11): FBXO7, PLA2G6, PARK7, SNCA, LRRK2, ATP13A2, PINK1, SYNJ1, VPS35, GBA1, DNAJC6
Column: main.nxml--Gene
Caption: PD. Most confirmed causes of familial PD feature mutations in cellular trafficking proteins (see **Table 1**)  Relationship between confirmed familial PD genes and intracellular traffickingSNCALRRK2GBAVPS35ParkinPINK1DJ-1ATP13A2PLA2G6FBX07DNAJC6SYNJ1

Paper: PMC4740565
